Paper: PMC9465881 (part 3 of 5)
Source: Rummagene, which extracts columns of genes from supplementary tables. Genes are given as human symbols even where the study used another organism, and not in the table's order.

Column: 13148_2022_1329_MOESM2_ESM.xlsx-NotSignif-Gene_names
Caption: induced by AzaC or AzadC treatment in MOLM-13. We analyzed the proteome changes after 7**2**  Additional file 2. Proteomics data MOLM-13 1.0 μM AzaC
Genes (2477): SMG9, DDX55, PSME4, TRIP6, EXOSC7, ACAD9, NAPA, VIRMA, SLC2A1, VLDLR, EPS15L1, TRIM56, ARF4, HSPBP1, ARAP1, SNX12, CLPP, ABCD3, OSGEP, IARS2, NDUFA13, MYO9B, CPSF6, RPL6, CWC22, IKBKB, GRHPR, NUP37, ISY1, STAM, SMC2, LACTB2, AIMP2, EXOSC2, BDH1, LAS1L, NOL9, ITCH, MED16, STAT6, GSDMD, RMND5A, TOM1, CTSG, XRCC1, TRMT1, YWHAQ, TRRAP, OSBPL8, ANKRD44, NLE1, DPP3, TUBGCP4, SDHA, ATP2B4, WDR75, ACOX1, APOBEC3B, THOC3, RNASEH2C, PIH1D1, ARHGAP45, PACSIN2, CLPB, GPI, MAP1S, RNF214, ANAPC2, PUF60, COPS2, CCDC6, TSN, VDAC3, GINS3, PDAP1, EEF1E1, PGP, SGK3, PSMD1, LYPLA1, SNX3, NUMA1, LTN1, MYO18A, SNX5, GAA, CTH, RAB7A, ATXN2, SUCLG2, TXNDC5, ADA, MEMO1, DHX8, PSMB1, CHD4, FAF1, GTF2I, HSD17B4, ARL1, HNRNPLL, CIAO1, NELFA, PCNA, TOP2A, PSMD12, SASH3, HNRNPU, PPP5C, PNKP, HIBADH, LUC7L2, CTCF, ACACA, GAK, TTC9C, SRSF11, UFL1, RAN, PNPLA6, CHD1L, AP2A2, UTP20, XRCC6, PAK1IP1, GTF2H1, ABHD17B, SLC25A6, ACO1, PTK2B, UNC13D, LEO1, EP300, DHX36, YBX1, GGH, DDOST, ADAR, RPS16, RMDN1, PTPRJ, EPB41L3, ZNF598, UQCRC1, NUP85, URB1, RPL11, NPLOC4, CABIN1, VPS33B, HK2, IRAK3, ABHD14B, OGFOD1, STIP1, NUP188, HSPA14, RRP9, PSMB4, RPL21, CNPY2, SRP54, RNF40, DACH1, H6PD, POLA1, AIFM1, IDH1, TOP2B, EDC4, IPO7, CUTA, ARMC1, RIOK2, CTSB, MBOAT7, MCM7, NAA50, VWA8, PHGDH, VPS35L, SNRPD1, MSH6, RAVER1, SEC31A, LUC7L3, NUP58, RPS3A, GAR1, RABL6, RPSA, RPA2, MRPL49, ACOT8, DNM1L, FARSA, STRN4, TRMT2A, UQCC4, HSP90B1, WDR82, RFTN1, EPRS1, ELP2, IRF2BP2, SEC61A1, PRMT5, SEC23B, PDLIM7, PUM1, RRM1, EIF3J, ACLY, NCAPG2, GCLC, CARM1, PRPF6, ATP6V1H, RPS14, CSTF3, ANAPC1, P3H1, UFD1, MRPS34, CES1, WDR74, XRN1, TAGLN2, GATAD2A, ALDOC, COPE, CAPNS1, ARFIP1, EHHADH, GLG1, U2AF1, FDPS, PEX5, CLPX, H1-5, PMPCB, STAT1, CCT6A, POLR1A, HLA-B, BRAT1, ENOPH1, HERC2, IPO4, CORO1B, RNF123, DPP7, MRPS2, PHC3, NUP98, TMOD3, PEPD, DBNL, WDHD1, CCT7, NKRF, TIPRL, USP7, ZC3H18, ILF2, NAT10, WDR37, SUPT16H, DLST, NHP2, WAS, HSPA9, HADHB, VPS4B, SSR1, CMPK1, POR, PTGES2, FUS, LPXN, ALDH9A1, SRP68, PRPF40A, NUCB1, RPL13A, DNPH1, NAGLU, FIP1L1, CAND1, DDI2, RRM2B, IFT122, PTP4A2, GTF3C4, HLA-C, FBXO22, EXOC5, CCDC51, CDC37, YARS2, SKIC2, RPS4Y1, SAMD9, TRAF3IP3, STK26, UGP2, ATXN3, BCAT2, TRIP13, ADISSP, SNX27, TIMM10B, DNAJA1, ETHE1, CCT2, TRADD, PM20D2, CCDC124, DDX18, EXOSC5, SURF6, CGREF1, TOR1AIP2, YWHAE, SMC3, TAF15, PGM2, LAMP1, PPP4C, SDHB, QTRT1, RAB3D, MAN2C1, IRGQ, ATP6V1D, THOC6, POP1, PLAA, RWDD4, HADHA, TMPO, PDXP, AIMP1, HNRNPL, GCN1, NDUFA12, COA7, ANXA4, EPN1, DNAJA3, VPS13C, PSMA5, NSD3, XPO7, INTS7, HECTD3, ZPR1, DDX47, SET, YY1, CLINT1, PHAX, NSUN6, IARS1, NOP58, SLC4A1AP, RPS15A, FRY, POLD2, NARS1, UMPS, CYRIB, RRM2, COTL1, ANP32E, CUL3, PHKA2, NUDT5, ESF1, UNK, CHI3L1, SEC23IP, NXF1, TES, RBBP7, UBQLN1, WDR43, SNF8, PSMA4, GSR, TBCD, SETD3, SRM, MPST, TBK1, RPL23, ELAVL1, SIRPA, STAMBP, FNDC3B, ATG9A, TRIP4, RETSAT, EMD, TSSC4, HDAC10, IRF3, IDH3B, COPG2, AGPS, DARS2, GSTO1, SNRPB2, EEA1, GDI1, NBAS, SNRPD2, HNRNPDL, ATL3, SETX, UTP4, MRPL28, EXOSC6, ZNF622, EMC2, AGO2, SCRIB, ATXN2L, CSNK2A2, ANXA6, PARK7, NCKAP1L, ATP6V1F, PCYT2, TRAF6, INF2, PAK2, ARPC5, ACSL4, TARS1, BIN2, EXOC4, EIF3D, SQSTM1, RALA, MKRN2, TSLIG3B, PAPSS1, UBAP2, FH, ITGA4, ALDH1B1, RPL4, LYN, EIF3I, NIT1, CLTC, PIK3AP1, DDX54, LDHB, CACYBP, ACBD3, CSRP1, GPKOW, ERAP1, DDRGK1, TTLL12, TCP1, PITRM1, ACAA1, COX5A, NUP50, FOXRED1, NDUFA6, SF3B2, CTR9, TIMM13, HADH, VPS33A, NDUFB5, APOBEC3C, CCNK, IK, CPSF1, AAAS, SLC1A5, SQOR, SLC3A2, TMEM214, EIF3A, PRIM1, NAA15, IQGAP2, MTOR, PDCD11, METAP2, STAT5B, POLR1G, NDUFB10, LMBRD1, NDUFV1, MOCS3, TARBP1, SRSF6, SSB, SUGT1, RPE, CAPN2, PUM3, NDUFS3, EIF3G, GTF2F1, NHERF1, GRN, KLF16, CSDE1, PDE3B, LMNB2, PDHA1, RAB21, NDRG1, SPG21, RCSD1, LEMD2, EVL, BZW1, CNOT1, GPCPD1, SDF2L1, DARS1, LRPAP1, GNAI2, RPRD1B, UBA6, POLR2C, ANXA11, RAB5C, EIF4A2, ANKFY1, ZCCHC8, PRRC2A, VIM, MED1, CNTRL, FMR1, CKB, SMCHD1, INTS1, TTC1, PPT1, BTK, CNOT10, HMGCS1, HMGB2, RPL5, KIF22, SUPT6H, S100A11, TYMS, INTS5, SLC7A1, TKT, DDX39A, ORC2, APEH, PLEC, PFKL, MCCC1, ESYT1, SMARCA5, CFAP298, NUTF2, RPL18, RPL8, AAMP, EIF4A3, PRDX5, FYN, PRKAR2A, TESC, VPS13D, URGCP, HDAC3, CFL1, UBLCP1, ANKRD17, ABRACL, XAB2, TTF2, CBL, NOP56, SMARCC1, EIF3K, OSBPL5, PBDC1, RINL, GNA13, EMC8, BAG2, TIMM50, HCK, HMOX2, HNRNPA0, ELP3, HNRNPA2B1, FAM120A, WARS1, EPX, MYO1G, SMAD4, SF3A1, PYCR1, RBM3, GCDH, WDR36, PUS1, PIN1, TFAM, MEPCE, LILRB4, MRPL37, USP14, ARAF, NCAPD2, ROCK1, LYZ, RIOX1, LGALS9, MIA2, PTRH2, DPM3, MGST3, AP3M1, IMPDH1, GHDC, SLC25A5, SNRPA, EPHX1, TBL3, ECHS1, RTCB, COQ9, GFM2, TBCE, AARS1, FLOT1, PHF6, OAT, HSPA4L, METTL1, ADK, TLN1, GPD2, CASP1, EML3, POLE3, UHRF1, JAK1, RRP12, IDH3A, GFPT1, MRPL50, POLR2A, ACSL5, MRPS18B, EIF4E2, ICAM3, HEATR1, NCAPH2, TUBA4A, PPP4R2, CLASP1, LMNB1, RING1, RCC2, TBC1D9B, TUBA1A, PSMC1, TRIM25, RPL19, BRAP, NAA10, GTPBP1, VAPA, KPNA3, HPS6, ATP5F1B, DDX23, MAP3K20, HNRNPUL1, TTC4, RAB14, LRRC8D, DEF6, TAF2, ACADVL, TPD52L2, KLC1, SLC29A1, PSMF1, PYCARD, COPS5, BTF3, RPL10, MRPL10, DCAF1, PTMA, GSTK1, GRK2, NDUFS7, RNASET2, PFAS, H3C1, CDK6, CAPZA2, PPA1, RAP1GDS1, DHX29, DDX5, KPNA2, PREX1, HAUS5, SPOUT1, AUP1, INTS3, CCT4, WDR18, COX6B1, OPLAH, UCHL5, EIF3E, LSM3, SMARCE1, NCSTN, MON2, PARP10, DUSP23, BUB3, SCYL1, VPS28, STAT5A, LRRC8C, NFS1, CLPTM1L, FDFT1, PSME1, OS9, SF3B3, GTPBP4, GYS1, TUBGCP2, NT5C2, EEFSEC, USP39, KRI1, CNOT7, ACP1, EWSR1, GMPS, EIF2B3, SIPA1, PPP1R9B, PSMB10, APPL1, ARHGDIB, FKBP3, HVCN1, DDB2, CIAPIN1, PARP1, FOXK2, XPO4, HDGF, GLRX3, NDUFA5, BSG, TALDO1, TSG101, PPM1F, ARPC1B, VBP1, SOD2, DDX27, RNF2, CSTF1, UQCR10, LNPEP, LARP1, CLTA, SPC24, MYG1, SNU13, ATP6V1E1, GSS, EHD1, YWHAB, STT3A, NUP153, APMAP, CTBP2, PPP2R1A, RO60, DEK, ERP29, AATF, HDAC6, SGTA, RFC2, ARID2, RABGGTA, ABCF1, FAM91A1, DYNC1I2, PPP2R5C, ST3GAL1, PPM1A, MLST8, RPL13, SF3A3, CTU1, SATB2, NUP107, TOR1AIP1, USP5, SCFD1, IPO9, KDM1A, TRMT10C, UTP3, TXNRD2, TOPBP1, EIF1AY, SRSF7, C6orf120, NDUFA10, HCCS, APAF1, GSPT1, SRRT, NSDHL, AFG2A, ARFGEF2, AP5M1, TONSL, PICALM, EVI2B, COMT, PLOD3, PPM1B, RIF1, SLC25A3, CS, BCKDHA, LTA4H, ACSF3, HNRNPH3, ZYX, CIAO2B, MACF1, EIF4G3, TUBA1B, NOC3L, PSMC5, PQBP1, BCAT1, PPP1R7, MCM4, TNPO3, PPP1CC, ATAD2, PC, SLC25A15, POLR1C, PPAT, NEIL3, EIF2B4, DDX56, SERPINB1, THOP1, ABHD12, PURA, THEM6, CSK, DNAJC3, ITGA5, YIF1B, RPA1, DUS3L, IGF2BP3, RPA3, G3BP2, MCMBP, PPA2, IQGAP1, ANXA5, AKR7A2, ALDH16A1, AKAP8L, SRRM2, G3BP1, RALBP1, THADA, RAD50, PRDX3, CTSD, KPNA4, TNRC6B, STX18, ERLIN1, C8orf33, RALGAPB, ARFGEF1, LENG8, PPP1R11, CCAR2, OGA, CUL9, EHD4, UBE2O, ELAC2, VPS4A, GET3, AP2B1, STOML2, PGAM1, PDCD4, NTMT1, NPM1, PYGL, TTC27, EIF3M, TXN, NUP93, MRM3, DDX6, EIF4A1, IGF2R, MTHFD1, DNAJC2, FLI1, MED23, GNS, GRB2, PEBP1, DHPS, ECSIT, CBX3, YWHAH, IRF2BP1, NGDN, CISD1, LDHA, H3C15, RPL36, WDR6, USO1, CPNE8, UBXN7, UBE4B, RPS18, GAPDH, RUVBL1, UBE2T, PAF1, ATP6V1A, PSMB2, NOP2, PYM1, ERO1A, BIRC6, MCAT, EIF3B, SNX1, ZMPSTE24, DCP1A, RPS6, EXOC7, AHNAK, SRI, NCBP1, ENO1, CISD2, USP15, DDX21, ERH, RBM12B, NCAPD3, VPS35, KTI12, RPL23A, ARPC5L, CALR, WDR46, HTATSF1, COPS4, CTSC, SRSF2, RNASEL, NUDT16L1, COPS6, GOLGA2, LRPPRC, CA2, USP34, NDUFA9, HCFC1, RRP1, MACROH2A1, SMARCB1, PRTN3, NOP14, CORO1A, GNAI3, KTN1, FUBP3, NDUFB11, PFDN1, RPL7, ASCC2, PAK1, ZC3HC1, PDCD6, UQCRQ, SAAL1, PRPF31, SRSF10, ELANE, NAGA, CBS, ATP1A1, SUPT5H, FBXO30, RFC5, SART3, BAX, HSPE1, RPS13, GLO1, UTP25, BLVRA, TMEM43, NIPBL, NRDC, ACTR1B, PSMD2, DCTPP1, RNF213, RAD23B, PPP1R27, USP11, MCRIP2, UBP1, DHX9, PA2G4, CPPED1, RPAP1, PHB1, HUWE1, PIKFYVE, ETF1, BRIX1, GPSM3, PBRM1, BCAP31, RECQL, RPP30, MRPS25, SUGP2, XPOT, EZH2, GRPEL1, PCIF1, TBC1D13, CELF2, AKR7A3, STRN, HOOK3, MATR3, NCF4, PRPF19, OXA1L, CHTF18, POFUT1, DCXR, SMPD4, ACSS1, DOCK2, L2HGDH, OLA1, GNB2, NUP205, XRN2, ARIH1, SSR4, HECTD1, EFTUD2, WASHC5, TOMM40, NDUFV2, TOMM70, GUSB, LRCH1, ADSS2, RPN2, MDN1, NUDT8, YWHAZ, SAMSN1, COPB1, USP24, NUP35, EIF3F, WDR41, TUBGCP3, AP3D1, PSAT1, HGH1, ARHGEF18, LYST, MRPL44, BKGD, HP1BP3, GMIP, DRG1, DNAJC13, DBR1, CLEC11A, LY75, MRE11, TNPO2, DCTN4, NOP9, ITGB1, ARID1B, MRPL1, FARSB, GOT2, DDX42, OTUD6B, PTPRC, ARHGAP1, MRPS16, ANXA1, SEC22B, PPIF, SLC25A32, TSNAX, LRRC59, NUP88, ADSL, DDB1, CSE1L, SUCLA2, LSM2, CKAP5, DDX39B, FDXR, RPN1, IFI35, AP1M1, SLTM, TARS2, EIF4E, SEC24C, TUBB, OXSR1, PUS7, GSTP1, ZCCHC3, MAPK14, MAT2A, MRPL53, PTCD3, EHBP1L1, RREB1, AP5Z1, PDCD6IP, EIF2S2, MRPL57, HNRNPR, TRIP10, PRPSAP2, SND1, NPEPPS, CTNNBL1, THOC5, OGDH, PTGES3, BZW2, TRIM16, NLN, MAT2B, MFN2, DUT, RSL1D1, CHERP, MT-CO2, GNB4, TRIM28, DHODH, WBP11, DNAJB11, COLGALT1, WDR12, MTMR1, LBR, PSMD9, ARHGEF1, NUP155, RPUSD2, MRRF, MCM3, CANX, RBM4, ATP5PB, FKBP1A, PTPN11, CLNS1A, PNO1, PPP2R5D, NUP54, RPL31, TERF2IP, SOWAHD, ABCE1, CHMP4A, CUL1, EIF4G1, UBE3A, PDXDC1, STING1, TCERG1, DNAJC11, PRSS57, TST, NELFE, FBL, RNH1, APOBEC3G, NUDT19, RIC8A, CNDP2, ALOX12, TIPE2, LAGE3, SAMHD1, N4BP1, ATM, HCLS1, SEPHS2, MTMR14, VAT1, DCAF7, RPS20, RBM10, RPL12, CLK3, ACTN1, SIN3A, ITGB2, IMPA1, PHIP, MAN2B1, POLR1B, NDUFS5, GPHN, MFF, FLAD1, APOBR, PSMD5, TRIM72, FRYL, SPAG9, PCID2, SLC1A4, UBR5, PITPNB, KBTBD11, PWP1, KIF5B, ATP1B3, TSR1, DNTTIP2, LRBA, VAV3, UBA2, ARHGEF6, HDHD5, TBL2, TXNRD1, FYCO1, RNF31, WAPL, CD300A, ADH5, UBTF, BID, SMARCA4, TMT1B, RBM25, GM2A, ATP2A2, KIAA0930, PTBP3, PRKAR1A, UPF2, RPS3, RASGRP2, CDV3, IDH2, DFFA, RECQL4, SETDB1, IMMT, GPX1, ERCC4, PXK, MICAL1, ETFB, NOLC1, GOSR2, GALE, RETREG2, NDUFB8, RBM15, ARIH2, SOD1, SF3B6, RAB2A, CALCOCO2, MAPKAPK3, USP9X, FTL, NMT1, RANBP2, TPI1, SERPINH1, DDX51, RNPEP, SRSF1, MTHFD2, KCMF1, TCOF1, CIP2A, PYGB, C8orf82, TYROBP, EMC7, HMGB1, MRPL45, RPL30, PDIA4, MRPS31, MCM6, PLCB3, GATAD2B, LRRC40, COPG1, RAF1, PHF3, AP5B1, ELP1, MPG, ATXN10, BRD7, USP47, TCIRG1, PPIA, POLR2B, KIFBP, CORO7, HNRNPM, TACC3, FASN, CERS2, PSMA2, FABP5, RAB3GAP1, ANP32B, RNF114, SCFD2, PYCR3, RUVBL2, WDR81, CDC5L, AP1B1, ATL2, LUC7L, ETFDH, MDH2, RAB10, CPNE2, SLC44A1, RBCK1, RPS23, DHX38, DOK2, PWP2, VPS26A, RPS19, CWF19L1, UHRF2, RPL3, MMS19, PAFAH1B1, TOMM34, KPNB1, ZFAND1, NSF, TPT1, VCPIP1, PRDX6, AQR, MRPL19, DNAJC10, POLR2G, MRPS22, TRAPPC8, FAM120B, NFKB1, ACTR1A, DNAJC8, GDPGP1, LCP1, NAA25, KCNAB2, SRSF5, CCT5, EIF3H, CUL4A, UBXN1, PSMD13, GYG1, LMNA, SFXN1, ADO, PDLIM1, U2AF2, GORASP2, RHOG, TIMMDC1, NAMPT, BAZ1B, ATP6V1G1, DBN1, PDCD5, NDUFAF3, PNPT1, SMU1, HSPA4, TRMT6, MAPKAPK2, SFPQ, NUDCD1, DNAJB6, GTF2F2, TOE1, CSTB, RPS6KA1, CAPRIN1, POLDIP2, API5, POP7, GIGYF2, RAB3GAP2, ANKHD1, FHL3, CDKN2AIP, COQ6, PSPH, PNN, TACC1, MTHFD1L, VCL, MTA2, MCU, SEPHS1, RTN4, CHCHD5, NOM1, EXOSC10, CLN6, MRPS24, INTS2, NIP7, SUMF2, SLC16A1, DDX46, ATP13A1, CNOT9, NACA, ATP6V1C1, EMG1, HDLBP, LIG3, NUDC, NT5C, NUP43, MTX1, STAG2, ATP5MG, POMK, SLIRP, IGF2BP2, RAE1, TPP2, ATP5PD, TXNL1, OGFR, PNP, WDR1, UTP18, IMPDH2, MTPN, ARFGAP2, TUBB6, HLA-A, MAP2K2, FERMT3, LAMTOR1, PLRG1, PELO, ASNS, POGZ, NOL6, SEH1L, ANP32A, CPOX, ASS1, YBX3, XRCC5, KLHDC4, SPTBN1, AGL, RBM22, UBAP2L, MRPS27, INSR, RBM42, PPID, M6PR, ACTN4, GNPDA1, SARS2, AKR1B1, NSMCE4A, PLPBP, CYC1, AP2M1, TRIM38, PSMA1, ABCB10, SEL1L, TM9SF3, FBRSL1, POLDIP3, VDAC2, ACADM, ASCC3, DYNC1H1, FAF2, RPL9, EIF2B2, ECH1, STX12, FLII, YLPM1, GTF3C1, VAMP8, PLEK, PDCL3, ARHGAP4, DNAAF5, HSPH1, UBA3, RPL10A, PARVG, MRPL17, NAP1L1, HSPB1, SWAP70, SYNE3, TMX4, STRAP, CYFIP1, RPL24, XPO6, HSPA5, AGA, RBM34, PPP1CA, RHOT2, RBBP4, YWHAG, SCAMP3, EIF5B, WDR55, SNAPIN, MORF4L1, PKN1, MLKL, SACS, FARS2, PRMT1, WNK1, HDDC2, BOP1, AZU1, TPR, PRKCB, PLXNB2, MRPS9, PSMC2, PPP1R18, RPS7, ZC3HAV1, MMS22L, ITGAL, CARS2, LSM7, FBXL6, MLH1, EHMT1, CDC40, COPA, FECH, TWF2, PRP4K, NDUFS1, DPP9, POLR2H, GSN, PDIA5, MTRR, U2SURP, SRP14, UBR2, DNAJC7, DUSP3, FMNL1, MTMR6, FXR1, ALG11, RBMX, SNRPE, ELOB, UQCRFS1, ARL6IP5, SCAMP2, RACK1, NSUN5, VCP, SHMT2, PSPC1, RBM14, ESYT2, PDS5B, TM9SF2, MRPL46, NANS, BOD1L1, CAPN1, TTI1, TNPO1, EDC3, WRNIP1, SYK, SRP72, RASA3, VASP, NSUN2, CRK, TBCA, COG8, HNRNPAB, NSFL1C, NDUFS2, ALYREF, HPRT1, SRSF9, PIK3R4, PAICS, PSMD4, GDI2, RBM27, MOGS, TFIP11, INTS9, RAB4A, SUPV3L1, MRTO4, BCL2L13, SF3B1, MYO1F, ZNF318, MBLAC2, ACTR3, PLCG2, CHMP7, IPO5, ITPA, RPS5, LSS, SORD, ERCC3, C1QBP, GNPAT, IKZF1, SAFB, POLR3D, EIF6, STT3B, PLA2G4A, GPS1, HACD3, PTPN6, RPF2, UBQLN4, HEATR3, PRDX2, VRK3, MON1B, DHX30, DIDO1, RPS27L, OTUB1, VPS18, EIF3L, CHLSN, GMFG, CARS1, RBM28, QSOX2, AP3B1, ALAD, QTRT2, OSTF1, NOL11, PLD3, FBXO38, TSFM, PSMB3, PMVK, FKBP4, PSMD7, TATDN1, CAT, TIMM44, ARID1A, FLNB, NOSIP, TFRC, GTF3C3, HSP90AB1, NEK9, EZR, GART, SIRT5, UTP15, SEC63, DHX15, GOLGA5, NGLY1, GIT2, EEF2, HEXB, LRRFIP1, HNRNPA3, RNASEH2A, ELP4, SMC4, MKI67, MMGT1, PSMA6, DECR1, MDH1, DOCK10, OARD1, RRBP1, SH3BGRL, PPM1G, COX6C, RNASEH2B, COQ5, ZFPL1, ZNF207, MRPS30, LIG1, POLD1, MSH2, GIT1, COG7, ARMC8, GNAS, SMC1A, FAH, ANAPC5, THOC1, FTSJ3, RASA1, VDAC1, EIF4B, PRCP, TIAL1, NASP, RPS4X, P4HB, SNRPD3, ABHD16A, EEF1G, NCBP2, WDR33, GTF2E1, WDFY4, DIAPH1, ANAPC7, RPL18A, EIF2B5, POLR3E, BAK1, RPS21, PAFAH1B3, CTPS1, IKBKG, AKR1A1, YARS1, ITPR1, SNW1, ECHDC1, HNRNPH2, ANXA7, CPT2, PTPN7, HSP90AA1, FUBP1, TPD52, SNX6, SPTLC1, WASHC4, RCC1, ARHGDIA, SYMPK, NAAA, RAD21, NDUFB1, CAPZB, ARPC3, NDC1, CAPG, SEC24A, FANCI, PRPS1, PKM, HYPK, CPQ, NIT2, UGGT1, DDX41, ZFR, RPL27, HLTF, SMARCC2, TUBB4B, PCMT1, SDR39U1, NUCLEOLIN, CPD, DAXX, MAP2K7, FASTKD4, HACL1, UBA7, SART1, KDM3A, PABPC1, DDX17, CCDC47, APEX1, PTBP1, RNGTT, HK1, ZFC3H1, ATP5PF, ARHGAP17, ATG7, RAB44, RPL38, RDH13, LARS1, PFN1, SLC25A12, RANBP9, RAB11FIP1, INPP5K, PSMD6, GPN3, KDM3B, METAP1, ATR, MYL6, CZIB, NPM3, PPP1R8, PMPCA, CENPB, ARSB, CSTF2T, CRNKL1, ACTB, DYSF, LZTFL1, RFC3, TRIM65, ARPC2, TYMP, SACM1L, PRG2, AP2A1, RPL27A, SYTL1, BPNT1, THOC2, DNAJA2, PARN, WDR77, CAP1, AAK1, PLOD1, TBCC, SNRNP70, SUN2, UQCRC2, RARS1, TEX30, PCK2, GON7, CAD, PCBP2, GABPA, INPP5D, PPP1CB, DCTN2, RPS2, GRWD1, AGPAT5, RPS12, XPO5, ALDOA, GALM, PPP6R1, HSPA8, MDC1, POLG, OXCT1, MAPK1, ALDH18A1, RAP1B, PGK1, AK2, DENND3, UPF1, SRSF3, TRIP12, PSMA3, GINS4, PPP6R3, CHD2, YTHDC2, MTCH2, DPP8, LMAN2L, RPL15, CLIC4, EEF1D, SNRPF, NCAPG, TMEM165, BRCC3, TRMT112, BCS1L, H4C1, RNF20, MRPL4, MRI1, UCHL3, CLCN7, ACTR2, RPS17, NCDN, LYPLA2, URB2, ARMH3, LARS2, NSD2, PML, PIK3CD, DIS3L2, PLIN3, ATP5MK, ILF3, DCPS, SNRPA1, CBR1, EXOC2, THUMPD1, PGLS, VRK1, ACAA2, DDX20, SSBP1, APRT, TOMM22, SLC43A1, GNL3, ZW10, ATG13, RBM39, RPTOR, CNPY3, G6PD, MED24, ARCN1, EIF2S1, TYSND1, PCBP1, FEN1, ATP5F1C, SNX17, ZYG11B, STAT3, USP4, ZC3H15, IGFBP7, TNFRSF8, ZNF326, RTRAF, CDK9, HAX1, CTBP1, UTP14A, TBL1XR1, CD70, DLAT, FES, PRRC1, MCTS1, LONP2, HEATR5B, VARS1, PIGS, UROD, SMARCA2, IPO11, PSMD11, ELMO1, LPCAT2, SH3GLB1, FAM107B, CENPV, CCDC22, RELA, RANBP1, DYNC1LI1, NUP133, RANGAP1, ASMTL, CCAR1, DBI, XPO1, LAP3, ZC3H4, HYOU1, CORO1C, TPM4, TELO2, AP1S1, CYB5R4, STXBP2, BMS1, ATP6V1B2, TPM3, PREP, TAOK3, PPIB, TRMT1L, RB1, ASF1A, GOLPH3, STK4, FLNA, COASY, OVCA2, KIAA2013, WDR3, C16orf54, PHB2, ME2, SCAF4, DUS1L, EFHD2, AFG3L2, ATP5F1A, RPLP2, NDUFS8, CUL2, SLX9, SLC7A5, PDIA6, SCAF11, POLR2D, RPS9, CKS1B, FXR2, LMAN1, MRC2, RABEPK, RNASE2, ZNF787, NUP210, PELP1, PUM2, ASF1B, RPS8, SKP1, DOCK8, IMP3, SF3B5, MTF2, VAV1, PIK3C3, KEAP1, RSU1, DPYSL2, NMD3, SNRNP40, ADI1, HNRNPD, NCOR1, NADSYN1, STAT2, HERC4, ACAT1, DOHH, SPR, RIOK1, FLOT2, GOT1, ATP5PO, ATAD3A, MYH9, LRCH4, USP19, SH3BGRL3, PRKD2, GOLGA3, GGCT, PDE12, SPAST, PYCR2, BYSL, WDR26, CCDC97, TMED10, TOP1, CNOT6L, PHF5A, SRPK1, BCCIP, SNRNP200, SEC16A, PRKCSH, HDHD3, SH3KBP1, REPS1, DGKZ, OXR1, ISOC2, PSMD3, PPP1R14B, SRPRB, BASP1, NVL, NAPRT, HNRNPH1, RPS28, NOC4L, GLA, KHDRBS1, BCLAF1, MSN, DNAJB1, CEBPZ, HDAC1, LCP2, PIGT, NUP62, TUBA1C, EMC1, SDCBP, JPT1, NUDT21, PDP1, EEF1B2, XPNPEP1, MRPS6, LAT2, ADPRS, MOB3A, ELF1, COQ8A, SHPRH, AHCY, CPSF2, CADM1, MAPRE2, KIF2A, NSMAF, AHCTF1, MYBBP1A, HSPD1, LAMP2, SDF4, GLUL, PAIP1, NDUFB4, NFATC2, CPSF7, HACL2, HAT1, SAE1, POLA2, CLIC1, COPB2, PRPF3, TFCP2, SYNCRIP, ZNF592, MRPL38, PPP2R2A, TBC1D5, CHD8, WDFY1, SPCS2, FAM50A, XAF1, GFUS, AHSA1, DIP2B, PNPO, CHORDC1, METTL13, SPEN, PRPF8, ARHGEF2, ALDH1L2, NCLN, MED15, SUZ12, DRG2, ATIC, GRSF1, HEXA, EHMT2, ACO2, INTS4, TOR2A, ZBTB7A, PSME3, ERP44, MAVS, IDE, TASOR, SERBP1, UQCRH, CACTIN, CEP41, TIA1, HSPA1L, CASP3, TRAPPC3, NNT, PDHB, ESD, HNRNPF, USP36, OSBP, OGT, DNM2, COPS3, KHSRP, MTREX, CPSF3, SEC13, TCF20, MRPL23, KARS1, UBE3C, USP10, EMILIN1, RBM7, DAZAP1, ABHD10, PDS5A, HINT1, PPIG, BCAS2, ALKBH7, EPS15, UBR7, TRAP1, ETFA, CD74, GANAB, LRRC47, IMPACT, UBA1, RUNX1, NCAPH, MCM3AP, ACSL1, EML4, FKBP15, GNAQ, ATP6V0A1, RANBP6, CTSZ, NEK7, PGD, GLB1, DDX3X, FNTA, TFG, EIF5, CAPZA1, GAPVD1, CDC42, BEND3, RPS11, HDAC2, ACTG1, SEC23A, PRMT7, HNRNPC, PRDX1, PABPN1, PRPF4, HSD17B12, AASDHPPT, DTYMK, LRSAM1, SMARCD2, RAB35, CHP1, NAA35, KATNB1, TAP1, TUFM, HSD17B10, OPA1, PLD4, SNAP23, CRKL, AIP, KMT2D, MCM2, ANXA2, SSRP1, SAMM50, TAB1, MTDH, LMAN2, ARHGAP35, TGFB1, PRKDC, DNPEP, ENSA, PSMC3, SUB1, UGDH, TRPT1, CPNE3, DIS3, HARS1, TCEA1, PSME2, CMAS, AFG2B, CDK5RAP3, PFKP, MTAP, NONO, ACIN1, RPS6KA3, MCFD2, STK24, HNRNPK, UBXN6, DHX33, CDC16, HMGB3, THRAP3, ZNF512, RUFY1, DAGLB, TGS1, BLVRB, PRKCD, EIPR1, AARS2, SYF2, EIF2A, GPN1, DIS3L, ERLIN2, RPL7A, DDX1, PPP3CA, GBE1, LONP1, SNX2, TCF25, NCOA5, TXLNA, CCDC88B, GID8, IREB2, RRS1, MFAP1, PES1, PDIA3, CCT8, ERAP2, GNL2, PSMC6, NIFK, RNPS1, TRMT61A, SPTAN1, INTS13, RIDA, CPT1A, BTAF1, NUP160, RALY, MCM5, MVP, UBR4, PPP6C, CPNE1, FKBP5, SEC24D, NUP214, QKI, PRDX4, GNL1, NDUFB9, RFC1, FSCN1, GFM1, NAXE, GLYR1, ABCF3, SRPRA, ARRB1, MTO1, XRCC4, HNMT, GALK1, SFXN3, MARK2, CLUH, CCT3, RAD23A, WDR48, TMED9, ACTL6A, BCL2

Column: 13148_2022_1329_MOESM6_ESM.xlsx-0_5µM-AzadC_UpstreamReg-2000-2022_QIAGEN_All_rights_reserved
Caption: were performed and measured. Proteins were considered as differentially expressed when the criteria log2FC >|0.5849**6**  Additional file 6. Proteomics data MOLM-13 IPA
Genes (120): NFYA, SELENOP, PNN, CST5, UHRF1, DOT1L, IRF4, MAPK15, STK11, ABCB6, COPS5, CDKN1C, LILRB2, RBL2, PTGES, HSF1, STUB1, UBA1, XBP1, CA9, RAB7B, CGGBP1, TP53, GPBP1, CD24, SFPQ, FICD, NUPR1, RECQL5, ATR, HSP90B1, ACOT8, THOC1, CTLA4, GFPT2, NELFE, MCOLN1, SLC25A33, EDA, EGFR, E2F1, ELAVL1, CD177, TRAP1, LARP1, CERS5, CDKN2A, ZBTB49, ADGRG3, PTBP1, ERBB2, FBXW7, LONP1, NELFA, ATF3, PRKAB1, NME1, CD3E, ATXN2, MYC, WT1, H2AZ1, SATB1, FUS, NUP107, ELP2, LMNA, PLA2R1, SSTR5, RBM5, BACH1, FGF7, SP1, CD82, ILK, CERS4, CLIP1, NUP133, CCND1, RABL6, E2F4, MAP2K2, PC, USF1, CTSB, KDM1A, TNFRSF9, TDG, TP63, RHOU, SREBF2, UNC45A, FANCD2, CDKN2B, POLR3G, IRF2, HINFP, CERS3, NGFR, CCNK, CTDSPL, ESRRG, YARS2, NELFCD, RALY, CAVIN3, PTGS2, MXI1, MTOR, MUC1, SERTAD1, ECT2, DNMT3B, USP15, RBL1, MASTL, ASCL2, NFYB, CREB1, PCM1

Column: 13148_2022_1329_MOESM6_ESM.xlsx-2_5µM-AzaC_UpstreamReg-2000-2022_QIAGEN_All_rights_reserved
Caption: were performed and measured. Proteins were considered as differentially expressed when the criteria log2FC >|0.5849**6**  Additional file 6. Proteomics data MOLM-13 IPA
Genes (164): HSD11B1, EGFR, PPARGC1A, IRF2, MTOR, FBXW7, UHRF1, EEF1G, STIL, TNF, PADI2, LMNA, PTGES, CTSB, NLRC5, RORA, CCL5, ARL5B, ISG15, GPBP1, SMARCA4, NOX4, ALDH1A3, OGT, TCF12, HCFC1, CGGBP1, VPS39, FZD4, FASN, ARID1A, USP15, RAMP3, SPZ1, RNF181, LARP1, CDKN3, E2F1, AFAP1, CERS4, VHL, TAL1, AKT2, STING1, RAMAC, FKBP5, SKP2, PLAUR, ACLY, NR6A1, GFAP, CYRIA, TP53RK, MAP3K12, CDKN2B, CEBPA, IFNL1, LIMS1, DPP3, RPS9, ICAM1, CDKN1A, DNMT3B, EDA, BORCS5, FH, MMP12, CERS5, SATB1, TRPM2, WDR5, CLDN1, ATF3, MUC1, NUPR1, CUX1, COPS5, LCK, TCF3, PODXL, LONP1, RFXANK, ERBB2, HPR, GRN, MTX2, DPYSL2, CKAP2L, TP63, MASTL, N4BP1, ODC1, SLC48A1, PKM, PTH1R, RHOH, AIMP2, PTPRR, NME3, LIN9, TP53, LCMT1, TNIP1, TGFB1, MAPK1, MGAT1, NUP107, FUS, PACS2, ESR1, ITGB1, USP8, STXBP4, SNX17, EBI3, NFE2L2, RAD9A, TRAP1, SCO2, PLA2R1, RILP, RBM5, RPS4Y1, ESRRG, ALB, CDH17, RABL6, SREBF2, SYVN1, KDM1A, MYC, HSF1, NSUN6, ELAVL1, BRAF, CCND1, CERS3, VPS41, IL27, HSD17B12, NFYB, E2F4, IFNG, PTGS2, EGF, ITGAL, FAF1, RHBDF1, ROR1, USF1, SSTR5, SIPA1, LILRB2, AR, MID1, CST5, MECOM, PC, HIF3A, RAB7B, AIM2, WT1, CHMP3, MIEF2

Column: 13148_2022_1329_MOESM4_ESM.xlsx-SignifUp_AzadC-Gene_names
Caption: were differentially expressed compared to the untreated control after exposure to 1.0 µM (Fig. **4**)  Additional file 4. Proteomics data MOLM-13 0.5 μM AzadC
Genes (74): DDX56, PDP1, LYZ, APBB1IP, SUN2, PEA15, CPQ, TEX10, CCDC88B, MPO, CD74, ACAT2, TOP2A, BAX, GAA, CAPN2, ARMC8, SETDB1, CFD, CTSD, LGALS1, FRY, SUZ12, CES1, APOBEC3B, PWP1, FDXR, POMP, CYB5R3, NCF4, FNDC3B, ACOX1, RTRAF, PAFAH1B2, TUBA1A, PDLIM7, EOGT, RSF1, ATM, PPP6R2, RBM34, UBR4, NUBP2, SERPINH1, MOGS, GTF3C3, TKTL1, CHI3L1, MRPL58, FERMT3, HADHB, NCAPH2, SCAMP2, MAN2B1, EXOSC5, ANXA1, CYB5R4, XRN2, MKI67, NSMAF, SAMHD1, TMEM165, TMX4, DHX37, ADA2, MTMR1, GRHPR, MED1, PITRM1, MVP, GATD3, RER1, GUSB, GEMIN4

Column: 13148_2022_1329_MOESM4_ESM.xlsx-SignifDown_AzadC-Gene_names
Caption: were differentially expressed compared to the untreated control after exposure to 1.0 µM (Fig. **4**)  Additional file 4. Proteomics data MOLM-13 0.5 μM AzadC
Genes (92): SRSF9, DFFA, HNRNPK, MRPL13, PLAUR, DNAJB1, HNRNPA0, SON, HSD17B11, COG7, ATP5F1D, RALA, CDC5L, IRF2BP2, POLR3E, UTP3, POLR2D, EML2, EIF4H, HBS1L, MRPS18B, ARHGAP17, CBS, NOL7, TFG, CLNS1A, WDR48, NHP2, ATXN2L, IKZF1, CNOT12, CDC40, RPL19, H1-5, SATB1, PSAT1, C8orf33, GATAD2A, PHC3, PSMB10, NSFL1C, PRKRA, RAD21, RPL35, NUDT5, LAT2, ZC3H14, WTAP, ALYREF, CNBP, MRPL45, RRP1B, GLRX3, ROCK1, DLD, NFS1, PQBP1, MRPL17, GNAI3, RPL32, SCLY, PSMB6, NCKIPSD, PPP4R2, GABPA, PTER, NEK7, MRPL38, BCAT1, GOLGA3, CDV3, GPT2, DNMT1, TSR1, ATG3, ALDH1L2, SRRM2, GGA2, IRF8, TMSB4X, PRRC2C, BRCC3, HPDL, GAPVD1, DBN1, UBE4B, PPIL1, SLC43A1, MRPL4, WDR46, PDCD6, JPT1
